Paper: PMC7527593
Gene lists read by software from the paper's tables and supplementary files (Rummagene). Names were converted to human gene symbols, whatever the organism studied; row order is not kept.

Column: fphar-11-574176.nxml--Gene
Caption: CYP2E1, CYP3A4, and UGT1A1 was detected by qPCR. The primers used are listed in **Table 4**  Primers for CYP1A2, CYP2C9, CYP2E1, CYP3A4, and UGT1A1CYP1A2ReverseCYP2C9CYP2E1CYP3A4UGT1A1β-Actin
Genes (5): CYP2E1 CYP1A2 CYP2C9 UGT1A1 CYP3A4
